Gene lists read by software from the paper's tables and supplementary files (Rummagene). Names were converted to human gene symbols, whatever the organism studied; row order is not kept.

Genes (13): FOXK2, ATF3, ZBTB2, VEZF1, RFX1, E2F1, GABPB1, NR2C1, ZBTB40, ATF1, MNT, NR2F1, CREM
Column: v1.xml-Table_6-TF; v1.xml-Table_8-TF

Paper: PMC13704446
